Paper: PMC7058534
Source: Rummagene, which extracts columns of genes from supplementary tables. Genes are given as human symbols even where the study used another organism, and not in the table's order.

Column: 41588_2019_576_MOESM4_ESM.xlsx-a-gene
Genes (1502): SCRIB, CITED2, TPM3, RBM6, SRGAP1, BMP10, TRIM62, CSNK2A1, VEGFA, FXN, SYNM, TCTA, TBX3, MOB1A, SOX17, RASSF8, POLN, PSME3, SLC5A8, MET, MT2A, TCF4, MLLT1, IGF1, PLA2G2A, PTPN12, CHFR, RNF6, MED12, ZBTB16, TMEFF2, ELF3, FANCE, POLM, ACAD8, FAT1, HIVEP1, BMAL1, ANP32A, KDR, PHACTR4, FANCL, NEO1, SLC26A3, JDP2, TP53BP2, ARHGAP35, BANP, TGFB1, NGFR, RTN4, CABLES1, GSDME, CTTN, GATA2, TXNIP, CHD4, IGFBPL1, TCHP, FLT3, CNOT3, FBXL13, SOCS1, PGR, EPC1, BPTF, PPM1D, CBFB, GSK3B, REV3L, BBC3, DAPK3, TSC1, RAB25, SMARCA1, GANAB, LGALS7, CADM2, EIF1AX, NPRL2, NHERF1, MT1F, LRRC3B, MBD4, PRKACA, XPA, ANAPC1, ZFP36L2, KDM5A, PLEKHO1, ZYX, LIG3, EBF3, WNT11, CSDE1, PDGFRA, MUC4, AFF4, PKD1, ARID4A, GNAS, ABCB1, MAD1L1, TRAF3, IREB2, FBXO11, RAD23A, CAVIN3, GAS1, HRAS, NSD3, LHX4, EYA4, PABPC1, JUP, SCGB3A1, DUSP1, ASXL1, SYNCRIP, FYRD1, CRNKL1, MAPK10, RAD1, PRKCD, FOXA1, BAP1, TNFRSF18, ZNF638, SELENBP1, PLA2G7, HOMER2, ASCL1, BATF2, GBP1, PTPRJ, UBE2V2, CTCFL, ARL11, CUL1, ARHGAP20, SIRT2, RAF1, ROS1, GPX3, EIF4G3, PRICKLE1, ATP6AP2, ETV1, IRAG1, KL, PNN, MARVELD1, TNPO2, PRDM1, TAOK1, SMURF2, RASAL2, MT1G, VWA5A, CSF3R, RASL11A, ITGB1, EPB41L3, CTNNB1, VHL, BCL9, SPARCL1, BRIP1, LAT2, UBC, XRN1, ACSL6, HTATIP2, CLDN23, ARID2, TRIM24, CEACAM7, TPTE2, RUNX2, FANCM, ZFHX3, NBN, DUSP9, DNAJB1, CLTCL1, ELF4, GJA1, BCL7A, BMPR1A, CHST10, GNAI2, MMP2, S100A2, IL24, BCORL1, ADCY1, WNK1, NDRG1, RAD54L, ERCC4, HACD4, NPM1, MACF1, ONECUT1, PTPRF, IKZF3, BTG2, ANGPTL4, DKK3, FZR1, ARHGEF6, PHLDA3, FXR1, MLLT3, PAX4, RACK1, DIS3, CCND3, PROX1, ARID1B, SLC67A1, E2F3, WIPF1, ARAP3, MIA2, ADAMTS8, ARG1, RBM10, MFSD2A, UPF3B, HCAR2, CFTR, EZH1, SPTBN1, PIP5K1A, PLK5, KEAP1, SCYL1, HIC2, RAP1A, NTRK3, RNASET2, RAD52, NOTCH2, SPRY2, PAF1, SEC14L2, HNF4A, DNM2, NUP98, CYTH4, SFRP5, BLM, FOXP3, NRBP1, SLC39A1, TSPAN13, PLXNB2, SFRP2, ADGRB2, MCM3, ATF1, CIC, CD82, ZC3H11A, UBE4B, HSP90AB1, PLCG1, CDK6, PMS2, TUSC2, CASP1, TMEM127, TBL2, GPS2, PIK3R3, PDCD4, ERCC3, PFN1, PTPN1, ISG15, PPP2R1B, MED23, PLCB1, ZBTB7C, SH3GLB1, RASSF5, ETS1, RUNX3, CNDP2, NHEJ1, PLAGL1, GSTT1, BRCA1, APAF1, AZGP1, CHEK1, TUSC1, PRKAA1, FCRL4, EGR1, BLID, TOM1L2, EPHB2, KMT2A, CHD6, IGFBP5, NTRK1, FANCI, MT1M, CXCL10, UFL1, CDKN2D, DDX5, BCL6B, XRCC5, XRCC2, INPPL1, KRIT1, POLH, FIP1L1, TSC22D1, MYCL, SEMA3B, TNK1, OPCML, MYB, WFDC1, RPA4, PHLDA2, IRX1, U2AF1, RAP1GAP, NRAS, EIF4A2, ID4, FAS, KRAS, TAOK2, PRODH, FOXA2, RAB7A, NDN, MECOM, SIAH1, BCL6, ATRIP, BNIP3L, CLU, PDX1, BCL2L11, RBL2, GSTM1, BIRC3, ATF3, KLF5, GJB2, CD79B, PHLPP2, PTPN6, EHF, NOTCH3, SETBP1, PAX5, MCM9, WDCP, CDH11, WNT7A, CYB5A, CMTM3, IDH2, DCLRE1C, EMP1, ARFGEF1, BMP2, SLC39A4, ZMYM2, RARA, RHOBTB2, LEFTY1, MUC20, MOB1B, UNC5A, PLPP1, PTGS1, SPARC, ASH1L, FOXC1, TREX2, STAG1, SMCHD1, ATP2B3, GNA11, KDM5C, SFRP4, RNF43, EIF2AK3, SVEP1, AKR1B1, ZC3H10, GORAB, FOXD3, PIK3CA, VSNL1, AXIN2, IRF6, PIK3CB, FAAP24, PHF6, CDK2AP1, MYH10, WASF3, LXN, THRAP3, GADD45B, EZH2, TFDP1, TRIM15, HIVEP3, CYB561D2, ESR1, HCFC1, KANK1, YBX1, ZNF292, GALR1, CHD2, PLA2R1, CLCC1, ESRP1, BRMS1, BCR, AFF3, CSNK1A1, MAP3K4, PDSS2, SALL2, PYCARD, FMR1, TOM1, NTN4, TNFAIP3, CDO1, ACHE, PLAAT3, CLDN1, TRERF1, CDK4, HOXA11, MLH1, YPEL3, L3MBTL4, DCN, CD4, REV1, PLAAT4, DSC3, UBE2I, PTCH1, PHC3, BTG1, UBR5, CDKN1A, WIF1, BRD4, CEBPD, MDM4, EGLN3, MED24, NRSN2, ITGA7, AHR, STAT5A, MNT, ZIC1, AMER1, SASH1, RAC1, LSAMP, OSGIN1, ACTG2, SMUG1, RASL10A, AHCYL1, AKAP9, RBX1, MYH14, DIRAS1, UBE2QL1, RPL10, EAF2, YAP1, BIN1, BARD1, UNC5B, FBXW7, MEN1, ETS2, CHD1L, PHOX2A, SIRT6, DACH1, TENT5C, MYO1A, TSG101, APOBEC3B, DPH1, MAF, RET, NF2, PDGFB, SMAD2, PPARG, SCAI, ARF1, RPS6KA2, BMPR2, PRKCE, XAB2, KIT, IRS2, DMTF1, AIF1, CADM1, EGR2, RAD54B, CDKN2B, FBLN1, HBP1, KDM3A, NOTCH1, NEIL2, HTRA1, AIMP2, FAM120A, CAPG, PF4, CCNE1, CCND2, MAP2K2, TIMP3, PTPN11, BCL3, MRE11, DENND2D, CASP2, AKT1, BLNK, POLL, GTF2H4, SHQ1, EPHB6, UVRAG, PTPA, RANBP9, NUDT1, RPL22, PCNA, CTNNBIP1, DLC1, SAA1, MLH3, IGFBP7, HOXC13, IGFBP4, USP33, KDM3B, FLNA, SPOP, HOXD11, POLD1, SPEN, NUP107, DOK3, JUN, SAMD9L, ACTG1, GNAQ, LIG1, APEX1, DCLRE1B, ACVR2A, RBM14, RNF111, SPTAN1, FANCG, FOXO3, NCOA4, DEUP1, CBLC, NEIL1, SPRR3, CCAR1, EGLN1, RASAL1, GTPBP4, AFDN, TNFRSF10A, PLK2, POU6F2, COL2A1, GATA3, MMP11, NCF2, VCL, THOC5, ZMYND10, ASS1, DND1, E2F2, PIM1, SALL4, INPP4A, USP12, ELF1, HRG, TRIP10, DNAI7, CAD, LIFR, DEK, IKZF2, CUL2, NFATC4, LATS2, CLASP2, PAIP2, ING3, TGFBR2, ACTB, CDK12, RNF8, EXT2, NBL1, DCC, MFNG, EZR, TRIO, RASSF1, ERCC5, STK4, ARMC5, AFF1, TP53INP1, S100A11, PALB2, FUS, MAFB, XPO1, PPP2R2C, IDH1, GSN, BHLHE41, CXCL12, CRLF2, IRAG2, NR2F2, BRD3, PLAG1, NFE2L2, ZHX2, TSPAN32, FADD, CABLES2, CNBP, MAP2K4, NSD2, KCTD11, PKNOX1, ASPM, EPHB3, AIP, CDK2AP2, GKN2, TRIM3, SOX11, RBM4, MAP3K11, EPB41, DSP, WAS, ARFGAP3, EEF1B2, RAD51, ARMC10, MSR1, THY1, UHRF2, HSPD1, PRDM2, HIRA, MZB1, PTPN2, XPO5, HUS1, HINT1, CBLB, KLF10, ALDH1A2, SDHB, NCOR1, ABCG2, CCNDBP1, RINT1, CRTC3, FBXO25, AHRR, DNMT1, AKT2, RGS3, ARID1A, FHL1, SOX15, SKP2, ESR2, EXT1, SOS1, FH, PRF1, RPL11, KLK10, ERCC2, DUSP6, BRAF, NTRK2, CARS1, HECA, MME, RAD50, NOP53, NR4A3, NTHL1, RNF180, TTC4, AHNAK, OGG1, MPP3, EGFR, CASP8, UBE2A, ABI1, ZNF668, CXCR2, PNKP, WT1, GADD45G, CAMTA1, DEPDC1B, PRPF8, MAD2L2, RPA2, SKIL, SBDS, XRCC6, IL7R, PDCD5, NDRG2, PLCB3, NIT2, NFKB2, CEACAM1, G3BP2, SIRT1, NRF1, LIN9, PEG3, MSH2, SF3A3, COL1A1, EIF3F, MSH6, MAP4K1, DFFA, NAP1L1, DLEC1, ERBB2, FAT2, RPRM, PLXNA1, MYD88, MDM2, CLTC, NCOR2, H2AX, AJAP1, CD79A, RASL10B, PINX1, MAP4K3, RECQL, SDHC, SOX9, TERT, LRIG3, PIK3C2B, PTCH2, HDAC3, FRK, HEPACAM, DAPK2, RIGI, CCT5, LIMA1, PCDHGC3, MED17, IRF1, FANCF, SF3B1, RTN4IP1, DDX10, SOX7, CMTM5, DOK2, CST6, PPP3CC, BLCAP, CETN2, CD36, RASSF10, SDHD, EXTL2, TFPI2, ZDHHC17, HSP90AA1, TES, PRKCZ, DIDO1, ALDH2, WNK2, PLAAT2, STK11, XPC, LIG4, CLSPN, ZNF382, TOP2A, CHD5, RBM38, TRIT1, FKBP5, PTK6, PANX2, TNFRSF10B, TMEFF1, PRKAR1A, GPRC5A, TOPORS, LEFTY2, TWIST2, IRF4, PCBP1, PPP1R1B, CREBBP, PARP2, PABPC3, PTPRC, XRCC1, POLK, STAT1, IL17A, ELOA, ACY1, FOXO4, ROBO1, ZFP36, EI24, HTRA3, TANK, APEX2, COL18A1, CTNND1, GADD45A, ATP1A1, LZTS1, CLK2, PARK7, DNAJC11, TOPBP1, PAEP, PDLIM4, RFC4, PPP6C, NUMB, ZBTB4, MTSS1, ZNF814, EPAS1, ITGB3, BRF1, KRT19, SMC1A, EEF1A1, RAD18, MTUS1, VIM, NUPR1, MYH11, EHD3, B2M, RCN2, H3-3A, ARL6IP5, GRIN2A, SOD2, DPP4, ZBTB18, RAD9A, UNC5D, CREB3L1, TFE3, MPL, NUAK1, DOK1, LRPPRC, ARID5B, CUX1, CDH5, OSCP1, USP1, HLTF, CUL5, GNAI1, PDGFRL, RHEB, RECQL5, CYGB, POLE, PLXNC1, ZDHHC2, CXCR4, HGF, DUSP26, FAF1, ARAF, GUCY2C, GSTP1, MAGI2, SHPRH, HIPK2, POM121, PHOX2B, RECQL4, ITGA9, ROR2, RAD21, LCP1, GATA1, CREM, NCK1, TRIM31, NAPEPLD, CCDC6, SIN3A, MAX, TAT, NSD1, CD74, MINDY3, LRP6, FRS3, CCNH, PPM1L, PCGF2, GTF2H3, IGF2R, EAF1, UBE2N, PSMA6, FN1, MN1, PTPRU, ATMIN, CADM3, THRA, CTBP2, PHB1, F8, POU2F3, IRF5, ERF, DDR2, ALOX15B, COP1, ARHGEF12, TCF3, G0S2, IFT88, PRR5, SERPINB5, NR0B2, ADGRL2, ADAMTS9, ING4, CADM4, SFPQ, IFI16, EDA2R, MAPK1, POLQ, RASSF3, DHX35, PAFAH1B1, SPINK7, KLF6, WDR48, PPP1CA, CAT, JAK2, TRRAP, PTPN23, BCL2, SHMT1, ABL2, SERPINI2, EMP2, HIF1A, ARFGAP1, ADAM10, TSC2, MADD, RASA2, ALK, ERCC1, DCUN1D3, CRTC1, MNAT1, CDKN1C, CARM1, PPP2R5A, POT1, KISS1, SFRP1, MIA, PMS1, ATM, TP63, RECK, PCSK6, MUC1, PPP2R5C, CSRNP1, TMPRSS11A, DLK1, PTPRT, DICER1, ACVR1C, DAPK1, CARD11, DHX9, ITSN1, NUP93, PEBP1, GPC3, NNAT, NR4A1, GKN1, ALKBH2, NR4A2, NME1, SUZ12, EIF2AK2, CREB1, ALPL, CAV2, AIM2, BASP1, CALR, BMP4, TBX5, ANXA1, MRTFA, HDAC9, ABCB4, RDM1, HLA-B, CREB3L2, SOX1, DNMT3A, SMARCA4, PLEKHG2, ACVR1, RBL1, CD274, HOXA13, PARP1, HLF, EFTUD2, TGFBR3, RUNX1T1, RPGR, GATA4, DAXX, FGFR2, IGFALS, KDM8, JAK1, RND3, PLCD1, MTOR, PYHIN1, STIP1, DNAJB4, CDKN2C, MCM8, IKBKB, PPM1A, SMYD4, PLPP5, LITAF, MAPK9, HOXC11, DIRAS3, CBFA2T3, DDIT3, AMH, ECT2, ETV6, BNC2, FBXO32, IRF8, USP8, CTCF, GNG2, PAX6, FBP1, PIAS1, PSIP1, AKAP12, BCL10, HDAC1, HSD17B7, FOXO1, PPARA, DKK1, CIZ1, EIF1, MAP3K1, E2F1, SIRT3, WRN, CCN2, ADPRH, NKX3-1, WWTR1, CUL4A, PDS5B, ERCC6, BCLAF1, TRIM35, DUSP22, SOS2, STRADA, ACACA, CD44, LLGL1, FLCN, COPS2, MAT2A, GOLGA5, MAP3K8, GTF2H1, SETDB1, ARID4B, RNH1, ROBO2, SAFB2, BAX, NAB2, GGNBP2, ERG, LDHA, WDR11, MARK2, CNOT1, CHD3, DUT, HIC1, FGFR3, MYCN, KAT6B, UCHL1, ECT2L, MNDA, IGFBP3, GLIPR1, NDRG4, GLS2, DHX15, SOX2, THBD, PRKAA2, PTPN13, CIITA, POLR2B, AGO3, DEFB1, DDB2, CBL, NRCAM, GLI1, POLI, CDK11B, HOXD13, FBH1, TUSC3, ACO1, RBBP8, ACVR1B, CDC73, NKX2-8, FUBP1, FGFR1, TBL1XR1, PER2, PTPRK, ARNT, CDH1, RB1CC1, PIN1, CHD9, SHISA3, CRNN, BICRA, EXTL3, TET1, RBM5, SMARCA2, MYH9, VIL1, MYC, TNPO1, CCND1, EPHA1, GPC5, CHD8, TNFSF12, KIF7, CDH13, ZBTB48, FOXL2, CTDSPL, BCL11A, CDX2, HNF1A, CAV1, ABI2, KAT5, SEMA3F, SMAD4, DACT1, GPSM2, DROSHA, TMPRSS6, CCDC154, AXIN1, MAP3K13, AGTR1, RPA3, RHOA, EED, TGM3, KLK6, CEBPA, PHLPP1, SDHA, TFAP2A, BTG3, TP53BP1, BRWD1, LHX6, MAPKAPK5, EPHA2, TNFSF9, PTGDR, RHOT1, HMGA2, NR1I2, RHOB, MSMB, SPI1, SLX4, LRRC4, EFNA1, FABP3, RAD51C, CSF2, CNOT4, CASP5, DMBT1, DLG1, EIF4G1, DNAJA3, HSPA8, RCHY1, GPR68, MAP2K1, NCKAP1, CXXC5, STARD13, SIRT4, PPP2CB, ST7, CANT1, CPNE7, BCL11B, ATF2, MUS81, SMAD3, CCDC136, ARID3B, BIK, KMT2C, CDC27, IRF3, LATS1, SYT13, MCTS1, ITGA5, STEAP3, AHCTF1, TNFRSF14, UBE2B, IER3, PSMD11, LZTR1, UIMC1, RBMX, SMARCB1, YBX3, HLA-A, CEP290, XAF1, HSPB7, NF1, FRG1, CDK2, KANSL1, RASSF4, TIPE2, MYO18B, TTF1, ZFP36L1, SRGAP3, HOPX, EP300, PPP2R1A, MST1, ALKBH3, REL, AGAP2, GNAT1, FAAP100, FANCA, IFNA1, NOL7, BRCA2, TRIM32, ZMYND11, SOCS3, ADARB1, ZNF185, MTAP, CST5, TNFRSF12A, NPAS2, GATA5, ARHGAP29, RPL5, TFDP2, AR, ADAMTS18, NCOA5, CYB5R2, NFATC2, RPA1, ST13, GADD45GIP1, DIABLO, MDC1, ALOX15, TP73, SIK1, TSSC4, ERRFI1, CCNC, ARHGEF2, TP53, DCDC2, FES, SMO, PLCG2, ITGAV, VEZT, LRIG1, PLK1, DAB2IP, UNG, SYK, CEP43, ESRRB, STUB1, RBP1, CCNB1IP1, PEA15, TAGLN, RBBP7, CBX5, BTG4, MGMT, BECN1, MYBBP1A, CNN1, IKZF1, NINJ1, PPP2CA, DNMT3B, MAFA, USP6, PRRX1, MFHAS1, PLD1, ANXA7, SMARCC1, PRKCI, CYLD, CTBP1, ASPSCR1, ATR, HOXA9, BAZ2B, DDB1, CDKN2A, XRCC3, GNMT, PRKDC, CCN6, VPS53, PRKCB, HOXB13, LAMA2, PER1, ILK, ZFP82, CNTNAP1, ING1, CREBL2, EPHB4, CDH17, BRSK1, HTRA2, CAMK2N1, FBXO31, POLB, CDH4, ECRG4, PCDH17, EEF1E1, MARCKS, JAK3, ARFGEF2, ZNF750, SH2B3, MPG, TJP2, PML, FANCD2, PBRM1, EXTL1, SAFB, CHEK2, MUTYH, SPINT2, HACE1, DAB2, TSLP, MST1R, GTF2H5, DUSP5, RNASEL, IRF7, NR2C2, ERBB3, SMARCD1, STAT3, ING5, ATIC, RUNX1, TDP1, CXCL14, APC2, CLOCK, RASSF2, GABARAP, CAPN7, PRDM11, CDKN1B, SFN, UBIAD1, NEDD4L, ERCC8, VDR, KIF1B

Column: 41588_2019_576_MOESM4_ESM.xlsx-b-gene
Genes (1239): STUB1, NDRG1, RASSF4, ECRG4, BTG1, CCN6, APOBEC3B, CEBPA, THRB, ALKBH3, LIG3, CFTR, ATMIN, MST1R, PEA15, AHR, RBL1, XPA, FANCI, TET2, HACD4, ITGB3, RBX1, APEX1, POLN, NDN, GSTM1, VSNL1, RASL11A, RNH1, PRKDC, SASH1, AGAP2, TMEM127, CYGB, MUTYH, ANXA7, TSPAN13, PIWIL2, IRAG2, FYRD1, ING1, AHNAK, NR1I2, SFRP5, GJB2, DOK1, NTHL1, RAD17, FADD, ACVR1C, ARL6IP5, KCTD11, IGF1, NCOA4, MARCKS, TREX2, PRODH, SPTBN1, DPH1, PTPRD, DAB2IP, CAMTA1, XRCC5, CADM3, PEBP1, IKZF2, CBLB, LEFTY2, CDH13, ACHE, PPARG, TAT, PEG3, TCTA, RASSF1, ATRX, LHX4, SLIT2, FRS3, FBXO31, FBXO25, XAB2, COL18A1, SEC14L2, SEMA3B, BLM, GSDME, RUNX3, SDHB, NBL1, TGFBR3, RASL10B, TRIM24, KLF5, APAF1, FOXP3, CNOT3, MYH9, DOK2, MLH1, BMPR1A, MYBBP1A, OLFM4, RBM6, EPHA1, RTN4, GTF2H1, GBP1, LGALS7, REV3L, CLSPN, FAM120A, CCNC, CUL4A, SBDS, TBL2, SKIL, AIMP2, SCUBE2, FBXL13, RCN2, RBBP8, LRRC3B, TUSC1, NUP98, FAT4, AXIN2, CCN2, PKD1, ALDH1A2, FLT3, HNF4A, CASP5, KDM6A, TP53BP1, CLU, PHOX2B, TUSC2, SPARCL1, DFFA, SFRP4, PPP1R1B, RHOB, GPC5, NOTCH2, RHOBTB2, PTPN2, LEFTY1, TDP1, AKAP12, TMPRSS11A, DMD, MCM9, NKX3-1, RECQL5, IL24, MT1M, PTK6, FOXD3, PTPN1, DNAI7, SRPX, PLPP1, GALR1, HPGD, FLCN, RBM10, TRIM15, AMH, TIPE2, DDB1, STAT3, CLDN1, HDAC3, UBE2A, EDA2R, KLF4, ARNT, WNT11, RPL10, ERBB4, UBE2V2, BCL6B, MPG, VWA5A, PNN, SIK1, GPR68, THBD, RPA4, CAVIN3, ERCC6, DAPK3, PLEKHG2, PAX4, PCDH17, DNAJB4, MYO18B, RBM4, BLCAP, PDSS2, PAX6, UBIAD1, POLE, CST6, POLL, PTPRC, SH3GLB1, VIL1, DSC3, ABCG2, KLF6, SMYD4, BARD1, LXN, ZDHHC17, TNFSF9, KLK6, CTNNA2, PIN1, TRIM35, THSD1, PDX1, RNASEL, PRF1, CTDSPL, FANCL, DDR2, RTN4IP1, ASXL1, PRR5, SOX7, EXTL2, DUSP1, FANCC, ARF1, PAFAH1B1, CLTCL1, THY1, ERRFI1, DAB2, PTPN23, WNK2, ARHGAP20, ARG1, EXT2, UIMC1, BCL11B, XRCC6, RUNX1, ZYX, CBX5, NEDD4L, LAT2, GTPBP4, CRNN, DDB2, SALL2, MDC1, MME, AIMP1, EPAS1, RASAL1, CABLES1, FABP3, PPP2R5C, GPX3, WNT7A, TNFRSF14, ETS1, NGFR, POLI, SP100, CPNE7, DNMT1, CHD5, TNFRSF10B, FUS, CSNK1A1, PINX1, ALKBH2, ECT2, RPS6KA6, SAFB2, RAD52, BRD7, RACK1, PTPN6, HACE1, CDX2, PRKCD, RECQL, ADAMTS18, CREB3L1, EIF1, EPB41, ISG15, AHCYL1, EGLN3, MAP3K1, PAF1, RAP1GAP, BNIP3L, SHISA3, PDCD4, ZFP36, SERPINI2, KANK1, RAP1A, UNC5A, POU2F3, CNDP2, CDK2, GTF2H4, DIRAS3, TRIM32, RPRM, PTEN, MMP11, ING2, FUBP1, CDK2AP2, CDKN1C, SPI1, ZMYND11, CAV2, CHUK, RASSF2, JUP, EP300, DLC1, KLK10, CUL2, CTNND1, RPL5, TIMP3, MGMT, IGFBP4, DND1, BRF1, EED, MAP4K1, IL17A, CITED2, TPTE2, BMP10, GLS2, FAS, CASP8, NOTCH3, SIRT4, SAA1, GREM1, KRT19, SLC67A1, CADM4, NNAT, CHEK2, WWOX, ARID3B, RIGI, KDM8, MAFA, STARD13, CAPG, CUL1, RASAL2, EPHB3, PIAS1, BANP, PARP1, PRDM11, HDAC1, PHLPP1, APEX2, RAD54B, ITGAV, IKZF1, DICER1, CTBP2, PHLDA2, SLC39A4, NFKB1, TOPBP1, B2M, ONECUT1, ZNF366, LIN9, HSP90B1, MFSD2A, MAD1L1, CTBP1, SOCS3, PLEKHO1, ZNF292, IGFBP7, HOPX, CXXC4, MINDY3, NEO1, ASCL1, INPP4B, NINJ1, EDNRB, XRCC2, SDHD, RAD50, ZBTB16, CTNNBIP1, BCOR, HIVEP1, CDCP1, MCTS1, NDRG4, BMPR2, TSSC4, BMP4, FOXC1, TTC4, TSG101, RB1CC1, GADD45G, ATR, PRDM5, DLEC1, EFNA1, MUS81, GTF2H3, PHB1, RBL2, RASSF8, PRKAR1A, KIF7, ZBTB18, BICRA, UBE2I, BATF2, EAF1, ADGRB2, TNFSF12, RUNX2, PDGFRL, TGM3, NPAS2, E2F1, VPS53, TGFB1, MTUS1, MAT2A, PHACTR4, IRF8, SOX15, SYT13, BTG3, TWIST2, HLTF, PCDH8, RBM14, LATS1, SIRT3, BTG2, NR4A3, DOK3, ERCC8, YAP1, EZH1, CASP2, ADGRB3, PTPRK, PTCH2, NEIL3, TGFBR2, GADD45GIP1, PLXNC1, SOX1, HCAR2, EAF2, CCDC6, NRSN2, DAPK1, TMEFF1, SRGAP3, RB1, RAB7A, NPRL2, MAX, PRKCB, PER2, NOTCH1, CUX1, SCGB3A1, MTSS1, MAFB, EGR1, ARB2A, TNFRSF10A, CSF2, EPHB6, CXCL10, FOXA2, ZBTB7C, SPRY2, RPS6KA2, TP63, ETS2, FBH1, FAAP24, MXI1, PPM1A, XAF1, PRICKLE1, DAXX, ARHGAP26, LTF, FANCB, BRSK1, LIMA1, TSLP, BLNK, RBMS3, DDX3X, DACT1, ACY1, EXT1, CDKN2C, TXNIP, ID4, EIF2AK2, NDST4, FANCD2, HECA, LZTR1, CYB561D2, HSPD1, ZMYND10, IRF3, MYO1A, PPP2CA, CXCL14, VDR, GLI1, PDCD5, MT1G, PALB2, CBLC, RAD54L, VEZT, ALPL, KL, PPP1CA, POLH, FBP1, ST7, DCLRE1C, IER3, PTGDR, ALDH2, PACRG, MSH6, CCDC136, NUAK1, SPARC, XRCC1, ANGPTL4, WIF1, ANAPC1, BECN1, TRIM3, KISS1, SAMD9L, TNFRSF12A, PLD1, CLTC, ZBTB4, ERCC2, ASS1, SYNPO2, CD4, ZDHHC2, MPP3, CUL5, EBF3, ERCC1, EPHB4, HIVEP3, CBL, RECK, OSGIN1, ST13, XRN1, NR2C2, ITGA5, TBX5, SMCHD1, DNAJA3, PLA2R1, CDKN2B, TRIM62, CXXC5, BEX2, LGI1, EGR2, ALOX15, AZGP1, TNK1, NDRG2, TRIM13, RAD9A, SMARCA2, PNKP, MRE11, BCL10, TGFBI, PHLPP2, DCUN1D3, NHEJ1, TMEFF2, POLD1, PPARA, BIK, MBD4, CXCR2, SLC39A1, DUSP5, GSTT1, GATA3, CYB5A, CST5, NR0B2, NTRK3, WFDC1, AKR1B1, WAS, PYHIN1, TPM3, PRKAA2, CREM, IFT88, PLCE1, NRF1, CDH4, DNAJC11, ZFHX3, NOP53, CXCL12, CDH11, BRMS1, LIG4, EHD3, DDX10, NEIL2, NME1, FES, ARHGAP29, MIA2, TFE3, IGFBPL1, NPM1, CMTM5, MNAT1, PDLIM4, GADD45A, ARHGAP35, DUSP6, CRIPTO, ZIC1, GABARAP, PARK7, ARID1B, RAD23A, NUPR1, AMER1, GKN2, RECQL4, PBRM1, PHLDA3, MTAP, TCF7L2, EI24, SH2B3, FANCF, CMTM3, VIM, UBE2N, CDKN2D, PER1, ZC3H10, RPA3, LIMD1, ING5, ARHGEF12, FH, YPEL3, DNMT3A, RCHY1, TP53INP1, CCDC154, NCOR2, STEAP3, HIPK2, PCDHGC3, MNT, ARMC5, TUSC3, CDKN1A, RASL10A, GANAB, VCL, FBXO32, IDH1, GNAT1, GSTP1, BRCA1, EPHA2, SEMA3F, CD274, TAGLN, ZBTB48, NRCAM, VHL, DCN, PHOX2A, ANXA1, GADD45B, NKX2-8, RAB25, UBE4B, DACH1, LHX6, PROX1, CEACAM1, FANCG, VEGFA, CDH17, MLH3, RAD51, CTNNA3, ZNF668, NIT2, PTPA, GAS1, MAP3K8, MAL, IKZF3, BRCA2, CREBL2, KLF10, RNASET2, IL17RD, LRRC4, RBP1, EZH2, MSH2, JDP2, TCEAL7, FANCM, FLNA, ADARB1, BLID, HUS1, CDKN1B, NRBP1, FBLN1, CADM2, PAWR, DIRAS1, HIC1, PLCB3, DUSP9, GKN1, H2AX, NAPEPLD, CDKN2A, DENND2B, LRIG3, PRKCE, RAD23B, NF1, PLCD1, FAAP100, SIRT1, PMS1, TNFAIP3, PLA2G7, TOP2A, IRF5, RPA2, KAT5, AFAP1L2, ATP2B3, CYLD, DNMT3B, ROBO1, SMO, RNF144A, CIC, ERCC3, PCNA, OPCML, RAD1, STRADA, ITGB1, PML, MEN1, THOC5, FAT1, PPP2CB, SIRT2, AIP, IRAG1, TCF4, ROR2, PPP3CC, NUDT1, MAP2K4, POLK, LZTS1, DDIT3, LOX, KDM3B, MSMB, UFL1, RARB, DUT, ESR2, USP12, SMAD4, PPP2R1B, MOB1B, EFNA5, FHL1, CCNB1IP1, BCORL1, IRX1, PLAAT2, MZB1, CNN1, FRK, TSC2, BUB1B, SFRP1, FXN, ZNF185, SLC26A3, UCHL1, PLAAT3, BIN1, FOXP1, SMARCB1, CTCFL, CHEK1, CACNA2D3, AIF1, GPC3, RBM38, TRIT1, SMARCA4, EMP2, CAMK2N1, ARL11, LEF1, ABI2, RPA1, RDM1, SGMS1, USP33, MAPK10, RINT1, POLQ, CCNH, RBBP7, XPC, TANK, NEURL1, SMARCC1, APC, CDH1, ATF3, TSC1, CADM1, KDM5A, KCNRG, HTRA3, TES, SMUG1, LLGL1, FHIT, STK11, SHPRH, SOD2, BMF, LRP1B, PTPN12, PCDH9, GLIPR1, EPHA3, SOCS1, NEDD4, DSP, CTCF, TMPRSS6, RNF111, GNMT, SPRY4, PTPN11, SCYL1, UNC5D, BAP1, PRDM1, LIG1, PGRMC2, PRKCI, DMBT1, PRDM2, WT1, ABI1, CABLES2, BCR, DKK1, E2F2, DKK3, RAD18, CLK2, SLC5A8, HIRA, L3MBTL4, EEF1E1, NF2, TRIM31, MIA, PKNOX1, TTF1, GPRC5A, ESRRB, PLAGL1, TERT, CEACAM7, E2F3, PLA2G2A, ZFP82, UNC5C, PGR, TDG, TSPAN32, POU6F2, SAFB, PAX5, NOL7, MOB1A, OSCP1, SSBP2, STAT1, POLB, FOXA1, BHLHE41, PYCARD, SMAD2, CNBP, XPO5, CYB5R2, HTATIP2, WDR11, DPP4, HOXB13, SUFU, XRCC3, XRCC4, MCPH1, THRA, BIRC3, PDS5B, KDM5C, DEFB1, PLK2, DUSP22, RHOA, DIABLO, BMAL1, GATA5, TOM1L2, SETD2, PCDH10, SMAD3, BASP1, SDHC, DLK1, TCF3, ADPRH, RPL11, IQGAP2, CARS1, PPP2R2C, GSN, ERF, CNTNAP2, CD82, HTRA1, GORAB, EPB41L3, FOXL2, STK10, IGFALS, CUL3, UHRF2, GATA1, RNF180, KIF1B, WRN, RAD51C, ITGA7, DNAJB1, DENND2D, PLPP5, CDC73, RASSF5, CREBBP, ING4, S100A11, PRKAA1, UNC5B, GRIN2A, PANX2, EIF3F, IRF4, RASSF10, ARID1A, KMT2C, COP1, ARMC10, DAPK2, FBXW7, DCLRE1B, IGFBP3, ZHX2, REV1, DLG1, NEIL1, LSAMP, ADAMTS8, ANP32A, CSMD1, TP53BP2, PAEP, LATS2, ATM, RANBP9, DIDO1, CHFR, IGFBP5, DROSHA, TP73, MAD2L2, SERPINB5, PLK1, POLM, HBP1, FOXO4, HSD17B7, IFNA1, WNT5A, COPS2, GSK3B, EHF, AJAP1, WDR48, LIFR, PRKN, CIITA, INTS6, RND3, BRIP1, TCHP, SPINK7, PRDM4, KRIT1, UVRAG, CBFA2T3, DCC, ESR1, PHC3, HIF1A, AIM2, MT1F, SFN, SOX11, ESRP1, SIAH1, MFHAS1, GATA4, CCNDBP1, SKP2, UBE2B, BTG4, SPOP, ATP8A2, DUSP26, SLX4, EYA4, PTCH1, MARVELD1, OGG1, CCAR1, HSPB7, NBN, ILK, TNFRSF18, COL4A3, KDM3A, GTF2H5, IFI16, RBMX, HTRA2, BMP2, RBM5, CDK6, AHRR, MCC, PIK3R1, MAPK9, UNG, CDO1, SCRIB, CETN2, PHF6, PLAAT4, DCLRE1A, ATP1A1, APC2, SELENBP1, FOXO3, FZR1, FANCE, IGF2R, NR4A1, ALOX15B, AGTR1, SIRT6, CBFB, EMP1, ELOA, HRG, HOMER2, CHD1, CEBPD, EPHB2, DEUP1, STAT5A, SYK, PTPN13, TFPI2, MN1, TFAP2A, CDH5, NSD3, MUC1, G0S2, BAX, CLDN23, CAT, SDHA, EGLN1, ZFP36L2, TET1, DCDC2, ZNF382, THBS1, CDK11B, MAPKAPK5, IRF1, BCL2L11, NHERF1, NFATC2, CIZ1, PTPRT, TP53, PFN1, PAIP2, ATRIP, ARID2, SHQ1, MAP3K4, FANCA, ERCC5, USP1, MSH3, SFRP2, AXIN1, BBC3, GUCY2C, TOPORS, UBE2QL1, ETV6, PPM1L, EEF1A1, EXTL3, PLK5, CD44, PTPRJ, RASSF3, SUZ12, LRIG1, SYNM, CAV1, CSRNP1, NCOA5, PMS2, CDK12, TSC22D1, HINT1, PF4, SALL4, PARP2, ERCC4, MAF, DMTF1, EXTL1, TBX3, HEPACAM, GGNBP2, ADAMTS9, C10orf90, CHST10, NUMB, MT2A, GJA1, PCGF2, MST1, LITAF, KEAP1, SPINT2, ING3, MADD, FOXO1, CDK7, CDK2AP1, BTK, RNF8, S100A2
